Gene lists read by software from the paper's tables and supplementary files (Rummagene). Names were converted to human gene symbols, whatever the organism studied; row order is not kept.

Genes (73): NTS, PRKCG, CST9, DMBT1, SLC9C2, CPLX2, PTPN5, HOXD1, PLAC1, GABRB2, POF1B, CNPY1, LRP2, KCNK9, CTNND2, DGKG, GRIA4, LYPD1, MMP1, MYOD1, HPGD, HOXD3, ALDH3B2, CACNA1E, SLITRK6, MUCL3, SULT1E1, MAGEA11, SLC24A2, MT1H, GRIN2A, AOC1, ITLN1, KLK13, KBTBD12, SNCB, CTCFL, SLC30A2, TMEM171, HOXD4, FABP6, DAPL1, CCL20, PRDM9, AADAC, IL17C, CTTNBP2, MROH2A, RSPO3, DMBX1, SST, ATP10B, LRRC55, SLITRK2, LRRTM1, FSHR, MUC21, SMIM24, OLFM3, PVALB, CDH12, HTR1F, BCL2L15, AKR1E2, SACK1A, PDIA2, SLC26A9, CCNA1, VSIG2, PADI3, CFTR, SEMA3E, RASSF10
Column: 41065_2022_222_MOESM1_ESM.xlsx-Sheet1-Gene
Caption: We identified the DEGs between the m6A subtypes (TableS**1**)  Additional file 1

Paper: PMC8933961
